Gene lists read by software from the paper's tables and supplementary files (Rummagene). Names were converted to human gene symbols, whatever the organism studied; row order is not kept.

Genes (11): CR2 CD274 TLR9 CD5 SPN CD4 BCL6 CXCL13 PWWP3A TNFRSF8 MME
Column: jcav11p0057.nxml--Immunohistochemistry
Caption: Reactive lymph node samples displayed follicular hyperplasia, the germinal centers were mainly composed of CD**2**  Pathologic features in 88 patients with AITLCD3CD4CD5CD20CD30CD21CD10CXCL13PD-1BCL-6MUM-1CD43CD79aPD-L1TLR9Ki67 (≥ 45%)

Paper: PMC6930404
